Paper: PMC9524481
Source: Rummagene, which extracts columns of genes from supplementary tables. Genes are given as human symbols even where the study used another organism, and not in the table's order.

Column: mmc7.xlsx-Normalized_Expression-Unnamed_0
Caption: Multimedia component 7
Genes (760): NODAL, ASXL1, PREPL, BIRC5, ID1, SOX9, POLR2J, FZD8, EYA1, NR4A1, KITLG, LAMA1, NGFR, RAC1, ERCC2, AXIN1, ETV7, EP300, DKK1, PTPRR, LIFR, NCOR1, WT1, PCK1, LFNG, ARNT2, GPC4, FGFR3, PLA2G4C, POLB, CASP8, RPS6KA5, MLF1, PRKACG, FOXL2, CALML5, POLD4, NASP, CCND3, CDK2, FAAP24, SOS1, ENDOG, ITGB7, MDC1, HOXA9, PPP3CB, GHR, COL2A1, AXIN2, SOCS1, AMH, HSPA6, ARID2, CCR7, BAD, PDGFC, GRIN2B, FGF18, ALK, RPS6KA6, PITX2, PLA1A, SOST, FGF11, IL1R1, WNT10B, H3-3A, FZD7, LEP, CDC25B, WNT3, GNG4, DUSP4, HDAC2, TFDP1, ITGA7, CDC25C, PIK3CG, LAMC3, SRSF2, MAPK1, CXCL8, ERCC6, NRAS, PLA2G10, SIN3A, IL5RA, ALKBH2, RASGRP2, NF2, PLA2G4A, MYC, COL4A3, SOCS2, MMP7, GADD45G, MAPK3, PRKDC, ZBTB32, APC, WNT2B, HDAC4, TLR4, COL3A1, IGF1, KDM5C, CLDN2, BAIAP3, PAX3, FGF6, MAPK8IP1, PTTG2, COL4A5, POLR2D, IRAK3, CCNA1, DUSP8, IL7R, FGF9, OSM, FZD10, SMC1A, NQO1, TCF3, MCM2, CREBBP, PDGFD, GNA11, THBS4, PTCRA, RFC4, CHAD, SPP1, TCF7L1, VEGFC, RUNX1, HOXA11, FGF20, ARID1B, SUV39H2, IKBKB, CCN1, FASLG, IL6, H3C10, PLA2G4E, KMT2D, CASP7, VEGFA, FANCE, NKD1, ZIC2, HDAC1, SMAD9, TERT, NUMBL, NOTCH2, DNMT1, C1S, GSK3B, ACVR1B, PRKCB, DDIT4, POLD1, RASAL1, CEBPE, PIK3CD, FGFR4, NTHL1, ITGA3, IL23A, FGF22, IDH2, ITGA9, CDKN2D, APH1B, DAXX, DLGAP5, PLD1, PAK3, NFKBIA, WNT5B, ITGA2B, FGF1, SOS2, IL2RA, RAD50, DDIT3, IL19, EGF, BMP8A, LEF1, PRMT8, CACNA1H, IFNG, LAMA3, WNT16, CASP12, FGF5, ABCB11, GNGT1, KDM6A, IL22RA2, ALDH2, HNF1A, E2F5, LIN28B, IGFBP3, SOX17, SLC22A9, NPM2, PLCB4, ITGB3, NPM1, ATRX, SMO, RELA, FEN1, HGF, HPD, BCL2A1, B2M, FANCL, STK11, EFNA5, CALML3, ZBTB16, BUB1, FGF2, NUPR1, BRCA2, PRKACA, TNF, TIAM1, PHF6, DLL1, CDC14B, AMER1, PTEN, CACNA2D4, FGF7, TSLP, CALML6, GLI1, PGF, CRLF2, SIRT4, PPARGC1A, HHIP, MCM7, SETD2, CCNE1, MSH6, CSF1R, RRAS2, TP53, BMP2, CDKN1C, IL6R, U2AF1, LAMC2, CACNA2D1, RPA3, TNFRSF10A, APOC4, CBL, FN1, AQP9, DUSP2, ID2, FGF23, WNT10A, PPP2R2B, VEGFD, ERBB2, CDK4, NTF3, TSC1, RASGRF2, JAG2, RFC3, SHC2, GNG12, CSF3R, ITGA8, IFNA17, BIRC7, PRKACB, DUSP5, CDKN1B, CACNB4, FGF3, CCNE2, MECOM, SALL4, SPOP, SPRY2, JAK2, MFNG, KIT, CAPN2, RBX1, IL10, MAP3K13, MLLT3, SP1, BRCA1, HSPB1, FZD3, COL5A1, EPCAM, IL1B, WNT2, LAMA5, CCNO, TNR, COL27A1, RASGRF1, SETBP1, XPA, BMP7, IL12RB2, TNFRSF10D, BMP5, PAX5, DUSP10, HDAC5, PIK3CA, FGF4, TGFB1, STAT1, FLNC, STAT3, FBXW7, PDGFA, PPP3CC, PCNA, MAML2, COL5A2, PRKAA2, NSD1, DKK4, EFNA3, H3C2, EGFR, IRS1, CYLD, TBL1XR1, BCL2, MDM2, CTNNB1, CAMK2B, COMP, NOS3, BAMBI, PPP3R1, EPO, HRAS, PDGFRA, HDAC11, DTX1, ETV1, BMP6, PIK3R5, FOSL1, THEM4, IL24, BMP4, ETV4, TGFBR2, CACNB2, PRKCG, PKMYT1, PLA2G4F, CIC, LEFTY2, KMT2C, NFKB1, APCS, CLCF1, MMP3, ALKBH3, SMAD3, CASP10, PLCE1, AMBP, CACNA2D2, FLT3, BCOR, IL23R, TSHR, INHBA, FGF8, SYK, TRAF7, DUSP9, CD19, EIF4EBP1, CUL1, WNT7B, GZMB, TCL1B, PLCG2, CDC14A, RPS27A, PROM1, BIRC3, IL1RAP, LAMB4, PRL, TNC, IL12B, SHC1, DKK2, PPP2R2C, ETS2, FANCF, TMPRSS2, GAS1, JUN, IL11, KRAS, SF3B1, PRKAR2A, SIX1, COL4A4, MCM4, TNN, NSD2, IGF1R, NGF, CACNA1C, ITGB6, LAT, CCNB1, WNT5A, COL1A1, IKBKG, TGFB2, NFKBIZ, DNMT3A, SFRP4, SFRP1, NFATC1, BAX, HELLS, LAMB3, RELN, POLE2, FUT8, PRKCA, IL13, SFRP2, TNFRSF10B, AFDN, ACVR1C, PDGFRB, CDC7, HES5, FGF12, TLR2, POLR2H, MYD88, IL1A, SMARCB1, HPGD, MUTYH, SKP1, MLH1, IL1R2, LEPR, FZD2, APCDD1, UBB, MAP3K5, RXRG, MAD2L2, MPO, MAPK9, GNAQ, IL20RA, FANCG, JAG1, FGF13, MYB, CHEK2, RASA4, COL24A1, CCNB3, GTF2H3, SFN, CSF3, BRAF, SMC1B, EFNA2, MET, PIM1, NR4A3, PML, TNFSF10, GATA1, PIK3R3, PRLR, LIG4, PLA2G3, TLX1, MTOR, IL2RB, NTRK2, GATA3, TPO, FGF14, VHL, MED12, IFNA2, DLL4, STAT4, DUSP6, FGF19, PLA2G5, MAPK8IP2, PLAT, HDAC10, CASP3, RET, ABL1, ITGA2, PPP3CA, GATA2, GRB2, EPHA2, IFNA7, CDK6, GRIA3, WNT7A, EZH2, FGF17, FOS, IL3RA, AKT3, SSX1, UTY, PPP2CB, CDC25A, CDKN2B, CHUK, XRCC4, MAP2K2, MAP3K1, SMAD2, FGF16, NF1, AFP, CACNG1, MGMT, MAPK12, IBSP, MAPT, PRKAR1B, TTK, MAP2K6, GLI3, FUBP1, PPP3R2, HMGA1, CCND2, GADD45A, ITGB8, COL11A2, LIF, CACNA1D, NTRK1, IL20RB, COL6A6, IL15, TNFRSF10C, NOTCH3, IL13RA2, TNFAIP3, CD14, CSF2, CHEK1, MAP2K1, TGFB3, SOCS3, PAX8, SMARCA4, PTCH1, PBRM1, BNIP3, DTX3, STAG2, SHC4, SKP2, CXXC4, MPL, CASP9, BID, ACVR2A, DLL3, MDM4, SPRY1, CDKN2C, SHC3, RUNX1T1, BAP1, RB1, FGFR2, HHEX, IL3, PIK3R2, IL7, KAT2B, CREB5, PLCB1, MAPK8, CACNG6, NBN, CD40, RASGRP1, GDF6, CACNA1G, CYP2E1, PRKAR2B, AKT2, BCL2L1, JAK3, WNT6, FANCB, FGF10, WEE1, ATM, GNAS, CEBPA, PIK3CB, COL4A6, CREB3L1, DDB2, STMN1, IL22RA1, PTPN5, H3-5, CDKN2A, MSH2, BDNF, HOXA10, MEN1, TSPAN7, THBS1, IL12A, PTPN11, SMAD4, ITGA6, HSPA1A, FAS, BRIP1, IL11RA, CREB3L3, DTX4, PBX3, CACNA2D3, HSPA2, RAF1, PBX1, AR, INHBB, EPOR, MAPK10, MMP9, TET2, CACNA1E, EFNA1, LTBP1, FLT1, RAD52, LRP2, JAK1, MNAT1, FGFR1, FST, WNT4, BMPR1B, SGK2, RHOA, PAK5, CDKN1A, CREB3L4, PPARG, CBLC, CARD11, ITGB4, FLNA, RAD21, WNT11, CDH1, CNTFR, RIPPLY1, CDC6, MCM5, RAC2, MAP3K8, PPP2R1A, NAT2, GADD45B, CACNB3, ATR, NOTCH1, H3C8, PIK3R1, IRAK2, PDGFB, FANCA, CCN2, COL1A2, FZD9, FANCC, MAP3K12, H2AX, SMC3, CCND1, NSD3, RAD51, PRKX, ANGPT1, NLE1, PLAU, GRIN2A, NFE2L2, E2F1, UBE2T, CCNA2, NOG, RIN1, FGF21, IDH1, FOXO4, GRIN1, KLF4, AKT1, ID4, RAC3, RNF43, PLA2G2A, HMGA2, HSP90B1, PRDM1, ARID1A, LEFTY1, WIF1, CACNG4, GNG7, MYCN, SPRY4, HES1, HDAC6, MAP2K4, MAP3K20, MAP3K14, COL11A1

Column: mmc4.xlsx-NS_CancerPath_C2535_PLS_Lopez_C-Gene
Caption: Multimedia component 4
Genes (800): BCL2, CASP9, POLR2H, CDC14A, MPO, COL2A1, EDC3, JAG2, JAK2, ITGA2B, CALML5, MMP7, TTK, TPO, LAMB4, EGF, CACNA1G, DDIT3, HDAC5, ZBTB32, PRKAR2B, MAPK10, MCM5, CACNA1H, BIRC5, CNTFR, WNT6, FZD7, FGF4, RELA, CSF3R, BMPR1B, PRKCA, GNAQ, DDIT4, AQP9, KMT2D, BAD, KDM6A, EZH2, PPP2CB, TGFBR2, KMT2C, ZBTB16, TNFSF10, CDC6, PRDM1, MAPK8IP1, IBSP, MPL, FLT3, MAP2K1, GNG4, PRKACA, AKT2, COL1A2, NFKBIA, H3-5, ID1, HSPB1, NTHL1, IL12RB2, MLF1, DKK1, FGF11, WNT4, PLA2G4E, FGF5, CCNO, MDM2, BMP7, BRIP1, GDF6, CXCL8, ACAD9, FGF21, NF1, PIK3CG, CCNE2, CCND2, SIRT4, TLR4, GNG7, NUPR1, PDGFRB, MTOR, PIK3R1, MRPS5, RAD52, NTRK1, IGF1, WNT2B, WNT7B, FGF8, DUSP8, VHL, AKT3, DUSP10, SOX9, HSPA1A, DAXX, SOCS3, FGFR1, CRLF2, CDK6, ITGA6, APH1B, FST, GAS1, PLCE1, RASA4, RUNX1T1, COL24A1, AMBP, GADD45A, LAMA3, BUB1, ITGA9, IFNA2, NSD2, SYK, CACNA2D3, FGF12, RPA3, ZC3H14, ITGB6, PAK5, CDKN2A, GNA11, NGF, SPOP, WNT7A, GRIN2A, PBRM1, PROM1, TIAM1, TCF3, PDGFA, MEN1, PIK3R5, MUTYH, CHUK, TNFRSF10C, AXIN1, CHAD, FANCB, SOS1, GLI1, CSF2, PPP3CC, SKP2, RIN1, NOTCH1, MRM2, SOX17, IFNA17, FGF6, CACNA2D1, DTX1, DHX16, ITGB7, FCF1, HPGD, ZNF384, MAP3K13, EPOR, CHEK1, DLL3, TP53, RFC3, IL20RB, TSLP, MGMT, U2AF1, DUSP4, CCN2, EFNA5, TNFRSF10A, LAMB3, FGF17, ALKBH3, MET, IL12B, KLF4, RET, SHC2, FANCF, SUV39H2, HES5, CDH1, CDKN2D, PLA2G5, BRAF, CASP3, PLA1A, FGF22, PGF, BAX, DKK2, SGK2, PRKAR1B, FANCA, PCNA, COMP, SOST, NAT2, HSPA2, COL5A1, PIK3CA, COL4A5, FLNC, IGF1R, PPP3CA, PTPN11, FGF16, HDAC6, DUSP5, FGF19, PBX1, H3C8, CALML3, DNMT1, PRKAR2A, RHOA, EPCAM, WNT2, PPP3R1, DLGAP5, PPP3R2, NLE1, CSF1R, POLD1, CDC25C, BMP5, SFRP2, IL1B, RASGRF2, STAT1, LAMA5, EGFR, MAP3K1, FLT1, FAS, PRKDC, MNAT1, HDAC1, PCK1, IL13RA2, WIF1, ID2, MAML2, PRKCG, MYB, COL3A1, POLR2J, KITLG, LEFTY2, GPATCH3, SETBP1, RRAS2, BIRC7, MECOM, PLD1, PREPL, NOS3, CSF3, CDC25B, SRSF2, DLL4, NSD3, ERCC3, CCNB1, TMPRSS2, ARMH3, RASGRP1, AKT1, IL1A, DUSP2, HDAC11, PLA2G4F, HRAS, RAC3, APCDD1, CHEK2, TLR2, CDC14B, CDC7, TGFB3, STAT4, ARNT2, SOS2, OSM, IL2RB, PIAS1, PTPN5, CAPN2, RASGRF1, PLAU, NR4A1, ENDOG, NGFR, PRPF38A, SF3B1, PRKACG, SMAD3, MCM2, IRAK3, WNT5A, THBS1, MAP3K14, CEBPA, DUSP6, IL22RA2, GRB2, ITGA7, MMP3, SMARCA4, TCL1B, PML, ID4, LAMC2, FGF1, FN1, FANCC, UBE2T, APCS, CCND3, IL23A, JAK3, CD14, SOCS2, RUNX1, DTX4, SETD2, FUBP1, CACNB3, AFDN, SIN3A, LAMC3, MFNG, IL24, NBN, CCNE1, FGF18, RAC1, CC2D1B, PPP2R2C, NUMBL, RPS6KA5, MYD88, CD40, DLL1, NTF3, IDH1, STK11, HELLS, MAP3K20, IKBKB, CACNA1E, IL11, ITGA2, RB1, GLI3, CACNG1, KAT2B, NOTCH3, NFE2L2, WT1, ANGPT1, RASAL1, GRIN2B, CIC, IL19, MLLT3, WNT10B, HOXA11, FUT8, DNAJC14, SMAD2, XPA, SIX1, MAP2K2, SPRY2, MED12, MCM7, CASP10, PTCH1, CDKN2B, PDGFB, WEE1, SOCS1, CNOT4, POLB, FGF9, PRKACB, KDM5C, WNT10A, IL6R, BCL2L1, ITGA3, PRL, NPM2, ZKSCAN5, GTF2H3, FGF2, MAPT, TNF, RPS27A, ALK, LAT, FEN1, IL7R, CCNA2, AXIN2, ITGB8, NASP, FOXL2, MAPK12, CEBPE, CDKN1A, STAG2, PPP2R2B, CREBBP, COL4A3, SMAD4, FGF14, ATM, CLCF1, PLA2G4A, FANCG, VEGFA, MMP9, CREB3L3, DUSP9, CCN1, SHC3, MAP2K6, EPHA2, VEGFC, ITGB3, JUN, BDNF, NPM1, KIT, HOXA10, B2M, SPRY4, COL11A2, TGFB1, RFC4, ASXL1, MAPK1, IL3, ETV4, FGFR2, JAK1, PLCB1, IL12A, HMGA1, COL5A2, WNT5B, HES1, THEM4, PAX8, MAP2K4, PTPRR, HHEX, SLC22A9, TRAF7, BMP8A, GHR, RBX1, FZD8, HDAC3, H3C10, FOXO4, VEGFD, FBXW7, FGF3, GADD45G, GNGT1, SP1, DDX50, SFN, EIF4EBP1, RAD51, AR, SLC4A1AP, ERBB2, PLA2G4C, BID, TNN, BMP6, PKMYT1, ERCC2, ETV1, E2F1, ITGB4, CNOT10, ATRX, EFNA3, C1S, BCOR, IL3RA, GRIA3, HHIP, APC, CARD11, SMC1B, TLK2, NFKBIZ, COL4A4, RAF1, CACNG4, FGF23, RIPPLY1, TBL1XR1, LIN28B, ACVR1B, H3C2, PTTG2, NODAL, MLH1, TRIM39, VPS33B, ALKBH2, PRLR, ETV7, CASP8, SPP1, PIK3R4, CLDN2, STMN1, EYA1, COL11A1, CACNG6, RAD50, ETS2, SMO, IL20RA, ARID2, TNFAIP3, TSC1, GNAS, MAPK9, NFKB1, IL6, RELN, COL27A1, TSHR, FZD3, BRCA1, FGF10, AFP, FASLG, HDAC4, FZD9, AGK, EPO, CTNNB1, CACNA1C, RPS6KA6, RBM45, JAG1, MSH6, UBB, CREB3L1, PAK3, PRMT8, RXRG, FAAP24, SKP1, BRCA2, PIM1, FZD2, CREB5, NR4A3, MYC, SSX1, LTBP1, SHC4, IL1R1, GATA1, GADD45B, LEF1, PPP2R1A, POLD4, TNC, HDAC10, CREB3L4, CDKN1B, HGF, PLCB4, XRCC4, IL1R2, LFNG, CDK4, COL1A1, NRAS, BNIP3, ARID1B, BAP1, FGF20, PPARGC1A, BCL2A1, IL15, EP300, CYP2E1, PIK3CD, PLA2G3, IKBKG, PRKCB, RAD21, POLR2D, ABL1, CDKN1C, IL5RA, NQO1, INHBA, BMP4, IRAK2, LIF, SPRY1, E2F5, ABCB11, GZMB, CUL1, DTX3, HMGA2, CACNA2D2, SMARCB1, WNT16, CACNA2D4, TLX1, HDAC2, NSD1, ZNF346, GATA3, ATR, HPD, IL13, PITX2, TNFRSF10D, LRP2, RASGRP2, LEP, KRAS, CDKN2C, PAX3, SAP130, ITGA8, DNMT3A, STAT3, WNT3, NKD1, FANCE, BIRC3, ZIC2, PLCG2, CACNB4, TNFRSF10B, MAPK8, CACNB2, LEPR, H2AX, NOL7, PIK3R3, USP39, IRS1, CCR7, PIK3R2, MDC1, TCF7L1, SALL4, HSPA6, PIK3CB, INHBB, MAP3K5, PTCRA, NCOR1, UTY, CXXC4, EFNA2, FZD10, MAP3K8, NFATC1, SHC1, MYCN, CACNA1D, ALDH2, PRKX, DKK4, THBS4, MAP3K12, GATA2, CD19, WNT11, IL10, GNG12, NTRK2, IL2RA, COL6A6, MTMR14, AMMECR1L, APOC4, TSPAN7, FGF7, CASP7, CALML6, PBX3, PHF6, CDK2, IFNG, TET2, NOG, ACVR2A, PLA2G10, NF2, IL11RA, SMC1A, MAD2L2, MAPK8IP2, HNF1A, CDC25A, TMUB2, HOXA9, GPC4, PLAT, PTEN, PDGFC, BMP2, CBL, IL1RAP, ZNF143, SF3A3, PAX5, BAMBI, FGF13, PPP3CB, TGFB2, NUBP1, CCND1, CYLD, SMC3, IL22RA1, LIFR, RAC2, TERT, GRIN1, PLA2G2A, LEFTY1, TNR, LAMA1, HSP90B1, COL4A6, NOTCH2, AMER1, TFDP1, GSK3B, DDB2, MAPK3, ERCC6, CCNA1, SFRP4, PDGFRA, EFNA1, IL23R, PDGFD, PPARG, FANCL, SFRP1, BAIAP3, MCM4, FGFR4, FOSL1, MDM4, TTC31, POLE2, LIG4, ACVR1C, RNF43, IFNA7, CASP12, ARID1A, MSH2, H3-3A, FOS, AMH, IDH2, PRKAA2, CCNB3, IGFBP3, FLNA, COG7, SMAD9, CAMK2B, CBLC, IL7, EIF2B4, FGFR3

Column: mmc5.xlsx-Mutations-Unnamed_3
Caption: Multimedia component 5
Genes (42): RB1, BRCA1, JAK2, SETD2, STAG2, ALK, MED12, AXIN2, EP300, HNF1A, TERT, APC, JAK1, TSC1, NOTCH1, FGFR4, KMT2D, HRAS, ATM, TSC2, FGFR3, KEAP1, MAPK1, SMO, CDK12, NFE2L2, ARID1B, PTCH1, NRAS, MET, PIK3CA, ARID1A, MTOR, BRCA2, BCOR, CTNNB1, ROS1, KMT2C, AXIN1, DAXX, IDH2, RPS6KA3

Column: mmc3.xlsx-Sheet1-Table_S2_Genes_targeted_by_PST
Caption: Multimedia component 3
Genes (123): FGFR2, TP53, EED, CDKN2A, BRCA1, ACVR1, PIK3R1, HRAS, HNF1A, TCF3, MAPK3, MEN1, AXIN2, NF1, IRF2, MYCN, SUFU, NOTCH1, AKT1, STAT3, MET, CCND3, APC, TNFRSF14, STAT5B, PTCH1, DAXX, MYD88, CTNNB1, RET, EGFR, KMT2B, TSC1, BRAF, SMO, GNAS, NF2, DROSHA, PDGFRB, CDK6, FOXL2, H3C2, EP300, WT1, IDH2, FUBP1, RB1, MAP2K1, RPS6KA3, CDK4, LMO1, CCND1, SMARCB1, KMT2D, TSC2, SIX1, CIC, STAG2, KMT2C, ARID1A, MAP2K4, ARID1B, NFE2L2, MYC, FBXW7, H3-3A, STK11, MITF, GNA11, DDX3X, MDM4, CDK12, ATRX, SIX2, PDGFRA, PTPN11, DICER1, BRCA2, TRRAP, JAK3, PRKAR1A, GNAQ, ARID2, PBRM1, JAK2, MYOD1, FGFR3, FGFR4, MAP2K2, SETD2, BAP1, KDR, IL6ST, NRAS, MDM2, MAPK1, KDM6A, H3-3B, KRAS, BCOR, SUZ12, ID3, KIT, JAK1, VHL, SMARCA4, AMER1, KEAP1, MED12, DGCR8, PIK3CA, ERBB2, FGFR1, ALK, MTOR, ZMYM3, EZH2, ATM, AXIN1, PTEN, IDH1, ROS1, KCNJ5
